Source: Rummagene, which extracts columns of genes from supplementary tables. Genes are given as human symbols even where the study used another organism, and not in the table's order.

Genes (7): THRA, BMPR1A, BMPR1B, TGFBR1, ACVR1, THRB, GAPDH
Column: Table_1.DOCX-0-Gene
Caption: 2016. However, we found that T3 didn’t influence the mRNA level of BMP receptor (**Supplementary Figure S2**)  Click here for additional data file

Paper: PMC7413205
